Gene lists read by software from the paper's tables and supplementary files (Rummagene). Names were converted to human gene symbols, whatever the organism studied; row order is not kept.

Genes (6): CP, NRG1, MMP12, SGCA, OMD, DMD
Column: animals-12-01806.nxml--Nutritive_Metrics
Caption: values of the same nutritive metrics decreasing with increasing defoliation intensity of tropical pastures (**Table 4**)  Effect of defoliation frequency and defoliation intensity on nutritive values of tropical pasture species estimated from the linear mixed-effects modelsCPDefoliation frequencyDefoliation intensityNDFADFMEOMDDMD1 CH4ADLMinerals

Paper: PMC9311783
